Paper: PMC5438821
Source: Rummagene, which extracts columns of genes from supplementary tables. Genes are given as human symbols even where the study used another organism, and not in the table's order.

Column: 10528_2017_Article_9795.nxml--Unnamed_3
Caption: peripheral blood using a QIAamp DNA Mini Kit (QIAGEN, Hilden, Germany). The CYP3A5*3 and ABCB**1**  Conditions for genotype analysis of CYP3A5 and ABCB1TGAATATTCGGCGCTACA
Genes (5): GAA, GCA, CAT, TBX1, GLYAT
